Gene lists read by software from the paper's tables and supplementary files (Rummagene). Names were converted to human gene symbols, whatever the organism studied; row order is not kept.

Genes (8): ACTB, CRAT, GLB1, GRN, PLCB1, SCD5, STC2, TNFRSF11B
Column: fonc-14-1453173.nxml-Table_1-Gene

Paper: PMC11306184
